Paper: PMC3412851 (part 6 of 9)
Source: Rummagene, which extracts columns of genes from supplementary tables. Genes are given as human symbols even where the study used another organism, and not in the table's order.

Column: pone.0042377.s012.xls-120T_vs_120N_down-Unnamed_11
Caption: the matched normal tissues, while an average of 1743 mRNAs (range from 1081–2140) down-regulated (**Table S12**)  Differentially Expressed mRNAs.(XLS)  Click here for additional data file
Genes (1680): AAAS, AADACL3, AARSD1, AASS, ABCA4, ABCC11, ABCC6, ABCG4, ABHD1, ABHD14A, ABHD15, ABHD16A, ABHD4, ABI1, ABLIM2, ABTB1, ACAA1, ACAA2, ACACB, ACADM, ACADS, ACAN, ACAT1, ACBD4, ACBD5, ACCS, ACKR5, ACMSD, ACO2, ACOT1, ACOT11, ACOT2, ACP6, ACSF2, ACSL3, ACSL5, ACSM2A, ACSM2B, ACSS1, ACTA2, ACTMAP, ACTR1B, ACVR1, ACVRL1, ACY1, ACY3, ADAM18, ADAM21, ADAMTS10, ADAMTS8, ADAMTSL2, ADAR, ADCY1, ADCY6, ADH6, ADPRHL1, ADRA1A, ADRA2C, AFAP1L1, AGBL5, AGO1, AGO2, AGPAT1, AGT, AGXT2, AIF1, AIF1L, AIFM1, AIPL1, AK3, AKR1A1, AKR7A2, AKR7A3, AKR7L, ALAD, ALB, ALDH16A1, ALDH1B1, ALDH2, ALDH3B1, ALDH4A1, ALDH6A1, ALDH8A1, ALDOA, ALDOB, ALG8, ALKAL2, ALOX5, ALPI, AMER1, AMMECR1, AMMECR1L, AMN, AMPD2, ANG, ANKRD50, ANKRD9, ANKS1B, ANO8, ANTXR1, ANXA9, AP2A1, APBA2, APOA1, APOA5, APOC2, APOD, APOE, APOM, AQP1, AQP10, AQP11, AQP6, AQR, ARC, ARCN1, ARHGAP28, ARHGAP9, ARHGEF1, ARHGEF16, ARHGEF28, ARHGEF3, ARHGEF7, ARL4D, ARMCX5, ARPC2, ARPC4, ARSA, ARSD, ARSG, ART3, ARTN, ARVCF, ASAP2, ASB10, ASB12, ASB13, ASB9, ASGR2, ASIC2, ASIC3, ASMTL, ASPA, ASPNAT, ASS1, ASXL3, ATG13, ATG4D, ATL1, ATOH8, ATP1B1, ATP2A1, ATP2B3, ATP5F1A, ATP5IF1, ATP5MC3, ATP6AP1, ATP6V0E2, ATP6V1H, ATPAF1, ATPAF2, ATXN2L, AZGP1, B3GALNT1, B3GNT4, BACE1, BAG4, BAG6, BCAM, BCAS4, BCKDHB, BCL11A, BCL2L2, BCL7A, BCLAF1, BCOR, BDNF, BEND5, BEND7, BEX2, BICDL1, BIN1, BLNK, BMF, BMP10, BMP3, BMP8A, BOK, BORCS7, BRD2, BRICD5, BRK1, BSPRY, BTBD7, BTG1, BTG2, BTNL9, C11orf52, C14orf180, C16orf86, C16orf89, C17orf78, C19orf12, C1QTNF12, C1QTNF3, C1QTNF6, C1orf115, C1orf56, C1orf94, C4orf17, C5orf47, C5orf58, C6orf141, C7, C8G, CA10, CA2, CABP7, CACNA1G, CACNB2, CACNB4, CADM1, CADM4, CALCA, CALML5, CAMTA2, CAND2, CAPN3, CAPN5, CAPS, CASP8, CASTOR1, CASZ1, CATSPERD, CAV1, CAVIN2, CBX3, CBX7, CBX8, CC2D2A, CCDC126, CCDC159, CCDC25, CCDC51, CCDC85C, CCL21, CCL25, CCM2, CCM2L, CCN2, CCNK, CCNP, CCNT2, CCR9, CD14, CD164, CD320, CD33, CD46, CDC14A, CDCA5, CDCP1, CDH16, CDH18, CDH23, CDHR5, CDIN1, CDK6, CDYL, CEACAM1, CEACAM3, CEACAM6, CELA3A, CELF1, CELF3, CELF6, CEP15, CEP170, CEP295, CERS2, CFAP251, CGNL1, CGRRF1, CHAC1, CHADL, CHAT, CHCHD1, CHCHD10, CHD8, CHDH, CHFR, CHGB, CHIA, CHRM1, CHURC1, CIART, CIB2, CILK1, CINP, CIRBP, CISH, CIZ1, CLASP2, CLCF1, CLCNKA, CLDN10, CLDN15, CLDN3, CLDN6, CLDN7, CLDN9, CLEC12B, CLEC18B, CLEC18C, CLEC3B, CLHC1, CLN5, CLPSL1, CLTRN, CLYBL, CMC1, CMTM3, CMTM4, CNKSR2, CNN1, CNPPD1, COASY, COL11A2, COL18A1, COL24A1, COL4A3, COL7A1, COL8A1, COLEC11, COQ8B, COX20, COX6A2, COX7B, COX8A, CPA5, CPN2, CPT1A, CPT1B, CRB3, CRHBP, CRIP3, CRLF1, CRTC1, CRYAA, CRYL1, CSDC2, CSDE1, CSF1R, CSF3R, CSK, CSNK1G3, CSPG4, CSPG5, CSRP1, CTBP2, CTF1, CTSH, CTXN3, CXCL12, CXCR1, CYB5A, CYCS, CYFIP1, CYFIP2, CYP17A1, CYP19A1, CYP26B1, CYP2E1, CYP4A22, CYP4F11, CYP8B1, CYS1, CYSRT1, CYSTM1, D2HGDH, DACH1, DACT3, DAXX, DAZAP2, DAZL, DBP, DCAF11, DCAF4, DCAKD, DCN, DCT, DCXR, DDR1, DDX11, DDX20, DDX24, DEFB1, DEFB118, DEFB128, DEFB136, DEGS2, DENND11, DENND1A, DEPTOR, DGKA, DGKB, DGKG, DGLUCY, DHDH, DHFR2, DHRS11, DHRS12, DHRS4, DIAPH3, DIPK1B, DIPK2B, DIRAS1, DIRAS3, DISC1, DKK1, DLEC1, DLGAP3, DLK2, DLX2, DMAC1, DMD, DMKN, DNAJB5, DNAJC15, DNAL1, DNASE1, DNASE1L3, DNM1L, DOCK4, DOHH, DPF1, DPH2, DPP6, DPY19L3, DRC11, DRC8, DRICH1, DSEL, DSN1, DTX3, DUSP10, DUSP15, DYNC2LI1, DYRK2, DYSF, EARS2, ECH1, ECHDC2, ECHS1, ECI2, ECSIT, EDA, EDDM3B, EDN2, EEIG1, EFCAB12, EFCAB14, EFCAB6, EFCC1, EGF, EHHADH, EHMT2, EIF1AY, EIF2B4, EIF4G1, EIF5A, EIF5AL1, ELAPOR1, ELOB, EMCN, EME2, EMILIN1, EMX1, ENG, ENOSF1, ENPEP, ENPP5, ENSA, EPB41L4A, EPB42, EPHB3, EPHX2, EPM2A, EPN2, ERBB2, ERG28, ERICH4, ERMN, ERP27, ESPN, ESRRA, ESRRG, ETNK2, ETS1, EVI2A, EVL, EVPL, EXD3, EXOC3L4, EXTL1, EZH2, F13B, F3, FAAH, FABP3, FABP6, FADS6, FAIM, FAM120B, FAM120C, FAM131B, FAM13B, FAM162B, FAM181B, FAM186B, FAM3A, FAM3B, FARP1, FASTK, FBLN1, FBRSL1, FBXL16, FBXO34, FCAMR, FDCSP, FGF9, FGFR1OP2, FGFR2, FGFRL1, FHIT, FIBCD1, FKBP1B, FLNC, FLRT2, FLT4, FLYWCH1, FMO4, FNDC1, FNTA, FOLR1, FOLR3, FOXC1, FOXD4L3, FOXD4L6, FOXH1, FOXI2, FOXJ1, FOXJ2, FOXN3, FOXN4, FRMD3, FRS2, FSTL4, FTCD, FUOM, FUT1, FUT2, FXYD1, FXYD2, FXYD3, FXYD4, FZD4, FZD6, FZD7, FZD8, GABARAPL1, GABBR1, GABRA5, GABRB3, GABRG1, GALE, GALNT8, GALT, GART, GAS1, GATD3, GCAT, GCDH, GCOM1, GDF7, GDPD3, GET1, GFRA1, GFRAL, GGA1, GGA3, GGACT, GGT5, GH1, GH2, GHDC, GIPC1, GK, GKN1, GLRA2, GLYAT, GLYATL1, GLYCTK, GMPR2, GNA11, GNAS, GNG7, GNL3L, GNRH2, GNRHR, GOLGA4, GON4L, GOT1, GP2, GP6, GPD2, GPHA2, GPHRB, GPM6B, GPNMB, GPR146, GPR160, GPR17, GPX3, GRHPR, GRIN2A, GRTP1, GSN, GSTA1, GSTA2, GSTA3, GSTA5, GSTM3, GSTM5, GSTO2, GSTZ1, GSX1, GTF2A1, GUCA2A, H1-0, H2AC21, H2BC21, H2BC5, H4C16, H4C6, HAAO, HADH, HAND1, HAPLN1, HBA1, HBA2, HBB, HBZ, HCN4, HCRT, HDAC5, HDGF, HEMK2, HES7, HEXIM2, HFM1, HIBCH, HIF3A, HINT2, HIPK4, HMGB2, HMGCS2, HNF4A, HOGA1, HOPX, HOXC10, HOXC12, HOXC4, HOXC6, HOXD1, HOXD10, HOXD11, HOXD8, HPR, HRAS, HS2ST1, HSBP1L1, HSD11B2, HSD17B14, HSD17B8, HSF4, HSFX2, HSPA2, HSPB7, HTR3A, HTR3D, HTRA3, HYAL1, HYKK, IBA57, IFT88, IGF1, IGFALS, IGFBP2, IGFBP5, IGFBP7, IGIP, IGLL1, IHH, IKZF2, IKZF4, IL13RA1, IL15, IL17B, IL17RC, IL17REL, IL18BP, IL1RN, IL20RA, IL2RG, IL32, IL33R, IL37, IL4I1, IL7R, ILK, IMPA2, INCA1, INS, INTS6, INTS8, IP6K2, IP6K3, IQCF5, IQCF6, IRAG1, IRF5, ISL1, ITM2B, ITM2C, ITPKB, ITPRIPL1, JADE1, JDP2, JPH4, JRK, JUP, KANK2, KANK3, KANSL1L, KAT2B, KAT5, KATNAL2, KBTBD11, KBTBD6, KBTBD7, KCNC4, KCNE5, KCNH2, KCNH6, KCNJ13, KCNJ15, KCNK15, KCNK16, KCNK17, KCNMB3, KCNMB4, KCNQ4, KCNQ5, KCNS1, KEAP1, KHK, KIF26A, KIF2A, KIF9, KIR2DL3, KITLG, KL, KLF1, KLHDC2, KLHDC3, KLHL20, KLHL22, KLHL23, KLHL30, KLHL33, KLHL34, KLK10, KLK11, KLK2, KLK3, KLK5, KPNA5, KRT14, KRT32, KRT7, KRT72, KRT80, KRTAP1-3, KRTAP10-10, KRTAP12-3, KRTAP19-8, KRTAP4-7, KRTAP5-11, KRTAP9-9, KRTCAP3, L3MBTL1, L3MBTL3, LAMTOR5, LBR, LCN2, LDB3, LDLRAD2, LEAP2, LECT2, LEMD2, LGALS2, LGALS4, LGMN, LHPP, LHX6, LILRB1, LILRB5, LIMCH1, LIME1, LIMK2, LIPE, LLGL2, LMLN, LRCH2, LRIG3, LRP3, LRP5, LRPAP1, LRRC1, LRRC17, LRRC26, LRRC3B, LTB4R, LTBP2, LY6G6C, LY6H, MAB21L2, MACROD1, MAF, MAGEB4, MAGEE1, MAL, MAMSTR, MANBAL, MAP4K2, MAP4K4, MAP6, MAP7D2, MAPK12, MAPK14, MAPK4, MAPK8IP2, MARCHF2, MARCHF8, MARCHF9, MARVELD3, MASP1, MAST4, MATCAP2, MAX, MB, MBD3L5, MBLAC1, MCAT, MCCC1, MCCD1, MCEE, MCM7, MCPH1, MCRIP1, MCRS1, MDFI, MDH1, MEF2A, MEF2C, MEIS1, MELK, METTL15, MFAP4, MFGE8, MGP, MINDY1, MKKS, MLF1, MLX, MMACHC, MMP16, MNMIP1, MOGS, MPIG6B, MPND, MPZL3, MRPL2, MRPL39, MRPL52, MSLN, MSRA, MST1, MT1F, MT1G, MT1H, MTARC2, MTCL2, MTFR1, MTMR14, MTNAP1, MTURN, MTX1, MVP, MYL1, MYL3, MYL9, MYO5A, MYO6, MYOZ1, MYPOP, NAA60, NAGS, NAP1L2, NAPRT, NAPSA, NAV2, NAXE, NBAS, NBEA, NBEAL1, NCCRP1, NCR3, NDEL1, NDN, NDOR1, NDUFA3, NDUFB1, NDUFB2, NDUFS7, NECAB2, NEFH, NEIL2, NEK3, NES, NEU4, NF1, NFASC, NFATC4, NFKBIL1, NFRKB, NGF, NGFR, NHERF2, NHLRC4, NHSL1, NIPSNAP1, NISCH, NKAIN4, NKAPL, NKX3-1, NLE1, NLRP9, NMRAL1, NOL6, NOSTRIN, NOX4, NPAS1, NPB, NPR3, NPW, NPY2R, NPY5R, NQO2, NR1I3, NR2F1, NR2F2, NR3C1, NR3C2, NR4A3, NRCAM, NREP, NRG1, NRIP2, NRIP3, NSD1, NTRK2, NUDT14, NUDT2, NUDT8, NUMB, NUP210, NUP210L, NUTM2G, NXPE1, OBSL1, OGG1, OLFM1, OLFML3, OLIG1, OMP, OPCML, OPN1LW, OPRM1, OR10G2, OR11H1, OR13H1, OR14C36, OR1J4, OR2A1, OR2B11, OR4D5, OR4K17, OR51B6, OR5AP2, OR5K3, OR6K2, OR7A5, OR7E24, OR8G1, OSBPL10, OSGIN1, OST4, OTUD1, OTUD6A, OTX2, OVOL1, OXER1, OXT, PACS2, PACSIN1, PALM, PALM3, PALS1, PAN2, PANX2, PAOX, PAPLN, PAQR7, PARD6G, PATL2, PATZ1, PAX4, PAX7, PAX8, PBLD, PBXIP1, PCBP2, PCBP3, PCCA, PCDHA5, PCDHA9, PCDHB15, PCDHB3, PCDHB5, PCDHB6, PCDHGC3, PCGF2, PCK1, PCK2, PCLO, PCP4, PCSK1N, PCYT1B, PCYT2, PDE4DIP, PDE6G, PDE8B, PDE9A, PDGFB, PDK2, PDLIM4, PDZK1, PDZK1IP1, PEAR1, PEBP1, PEBP4, PEG10, PEPD, PEX19, PFKFB1, PFKFB2, PGM1, PGM5, PGPEP1, PHB1, PHETA1, PHF11, PHGR1, PHKA1, PHLDB2, PHOSPHO1, PHYHD1, PI16, PIANP, PIAS2, PICK1, PIGH, PIGQ, PIK3IP1, PILRB, PINK1, PIP4P1, PIP5K1B, PIP5KL1, PIR, PITPNM1, PITX3, PKHD1L1, PLA2G2A, PLA2R1, PLCL2, PLD5, PLEKHA4, PLEKHB1, PLEKHG5, PLEKHG7, PLIN4, PLIN5, PLLP, PLP1, PLPP2, PLPP7, PNLIPRP1, PNPLA6, PNPO, PODN, PODXL, POFUT2, POGLUT3, POLDIP3, POLI, POLL, POLR2E, POLR3B, POSTN, POU6F2, PPCDC, PPFIBP1, PPFIBP2, PPIP5K1, PPM1B, PPP1R14A, PPP1R14D, PPP1R16A, PPP1R17, PPP1R18, PPP1R8, PPP2R2B, PPP2R3A, PPP2R3B, PPP4R4, PPP6R2, PRADC1, PRAMEF12, PRAMEF8, PRB1, PRDM14, PRELID2, PRELP, PREPL, PRICKLE1, PRICKLE3, PRKAR1B, PRKCB, PRKD2, PRLHR, PRMT2, PRMT3, PROM2, PRR15, PRR15L, PRR22, PRR3, PRRC2B, PRRG2, PRRT3, PRRT4, PRRX2, PRSS50, PRSS54, PRTFDC1, PSG4, PSG5, PSMB8, PSPN, PSTPIP1, PTBP1, PTCH1, PTGDS, PTGER1, PTGER3, PTGES, PTGIR, PTGS1, PTH1R, PTHLH, PTMS, PTN, PTOV1, PTP4A1, PTPN20, PTPN7, PTPRC, PTPRO, PTPRS, PURG, PXMP2, PYHIN1, RAB17, RAB25, RAB29, RAB40B, RAB5C, RABL2B, RAD17, RAD54L, RALBP1, RAMP1, RAMP2, RANBP3L, RAPH1, RARA, RASA4, RASD1, RASGEF1B, RASGRP1, RASGRP2, RASL10B, RASL11B, RASSF10, RBBP8NL, RBM20, RBM38, RBM47, RBMS3, RBP1, RBP4, RBP5, RBPMS, RBPMS2, REEP6, RELL2, RENBP, REP15, RER1, RFC4, RFX2, RGN, RGR, RGS19, RHBDD1, RHBDL1, RHBG, RHCG, RHOC, RIDA, RIMBP2, RIMS2, RIPPLY1, RNASE1, RNF121, RNF123, RNF128, RNF144A, RNF180, RNF183, RNF186, RNF208, RNF214, RNF38, RNF5, RNH1, ROBO1, ROBO4, ROGDI, RORA, RPS29, RPS6KB2, RPUSD3, RRM2B, RSPRY1, RUFY1, RUNDC3A, S100A13, S100A14, S100B, SAG, SAMD14, SAMD9L, SAP130, SAP18, SAT2, SAV1, SAXO4, SCAMP3, SCARF2, SCGB1C1, SCGB1D2, SCN2B, SCNN1D, SCRN1, SCRN2, SCUBE1, SCYL1, SDHC, SDHD, SDR39U1, SEC13, SELENBP1, SELENOP, SEMA3E, SEMA4B, SEMA5A, SEMG1, SENP6, SEPHS2, SERAC1, SERHL2, SERPINA1, SERPINA9, SETBP1, SETD3, SF1, SFTA2, SFXN2, SFXN5, SGCA, SGK1, SH3D19, SH3YL1, SHBG, SHD, SHH, SHMT1, SHROOM1, SIN3A, SIRPG, SKA2, SKAP1, SKIL, SLC13A1, SLC13A3, SLC16A11, SLC16A5, SLC1A5, SLC22A1, SLC22A13, SLC22A6, SLC22A8, SLC24A2, SLC24A4, SLC25A11, SLC25A15, SLC25A25, SLC25A34, SLC25A35, SLC25A38, SLC25A39, SLC25A4, SLC25A42, SLC25A5, SLC26A1, SLC26A6, SLC27A2, SLC27A5, SLC27A6, SLC28A1, SLC2A2, SLC2A4, SLC2A4RG, SLC34A1, SLC36A2, SLC38A12, SLC39A14, SLC43A1, SLC43A2, SLC45A3, SLC4A1, SLC4A3, SLC4A4, SLC51B, SLC5A10, SLC6A11, SLC6A18, SLC6A20, SLC6A9, SLC7A7, SLCO1C1, SLURP1, SMAD3, SMARCC2, SMARCD3, SMC2, SMDT1, SMIM24, SMIM29, SMPD1, SMPD4, SMTN, SMYD1, SNAPC5, SNX5, SNX6, SOD3, SORBS1, SOWAHA, SOX14, SOX21, SOX30, SP1, SPAG11B, SPEF2, SPHK1, SPHK2, SPIC, SPINT1, SPMAP2, SPMIP6, SPN, SPNS1, SPNS3, SPOCK2, SPON2, SPOPL, SPRR1B, SPRTN, SRPK3, SRPX, SRY, SSBP4, SSC5D, SSPN, SSTR2, SSTR5, STAMBP, STARD10, STAT6, STAU1, STK36, STK40, STON1, STRIP2, SUCLG1, SUCLG2, SUCNR1, SULF1, SUN5, SUOX, SUSD2, SUSD3, SYBU, SYN2, SYNGR4, SYNPO2, SYPL1, SYPL2, SYT2, SYT6, SYT9, SZRD1, SZT2, TACC2, TACSTD2, TAF6, TAGLN, TAS2R40, TAS2R46, TATDN3, TBATA, TBCEL, TBCK, TBX2, TBX5, TBXA2R, TCAIM, TCEAL7, TCF21, TCOF1, TCTA, TDRD3, TEF, TERB2, TEX29, TFEB, TGIF1, TH, THEM6, THNSL1, THRA, THYN1, TIMM13, TINAG, TIPE3, TIRAP, TJAP1, TLE2, TLE5, TM4SF5, TM7SF2, TMC4, TMC6, TMCC1, TMCC2, TMED6, TMEM106A, TMEM115, TMEM125, TMEM132E, TMEM150A, TMEM174, TMEM176A, TMEM178A, TMEM204, TMEM222, TMEM231, TMEM233, TMEM25, TMEM255A, TMEM37, TMEM44, TMEM53, TMEM63B, TMEM86A, TMEM88, TMEM8B, TMEM94, TMPRSS4, TMSB15A, TNFSF10, TNFSF13, TNFSF4, TNIK, TNK1, TNNC1, TNS2, TNS3, TOM1L2, TOMM20L, TP53I11, TP53I3, TP73, TPD52, TPD52L2, TPO, TPPP, TPPP3, TPRN, TRAFD1, TREH, TREX1, TRH, TRIL, TRIM14, TRIM21, TRIM74, TRMT1, TRPM3, TRPV6, TSC2, TSFM, TSPAN1, TSPAN11, TSPAN2, TSPYL1, TST, TSTD1, TTBK1, TTC36, TTC9B, TTI2, TXLNG, UBA52, UBAC2, UBASH3A, UBE2D3, UBE2E3, UBE2J2, UBE2QL1, UGT2B4, UGT2B7, UNG, UPF2, UPK1A, UPK2, UQCR11, UQCRC1, UQCRFS1, UQCRH, UQCRHL, USF1, USH1G, USP50, UXT, VAMP2, VPS36, VRK3, VSIG2, VSIR, VTN, VWA8, WAS, WASHC2C, WDR20, WDR6, WDR86, WFDC1, WFIKKN1, WHRN, WIPF3, WLS, WNT6, WSB1, WSCD2, WTIP, WWTR1, XKR3, XPNPEP2, XPO1, XPR1, XRCC1, XYLB, ZAP70, ZBTB16, ZBTB22, ZBTB37, ZBTB42, ZBTB8B, ZC2HC1C, ZC3H6, ZC4H2, ZDHHC4, ZFP3, ZFPM1, ZFR2, ZFTRAF1, ZFYVE9, ZG16, ZGLP1, ZGPAT, ZKSCAN3, ZKSCAN7, ZNF135, ZNF14, ZNF174, ZNF185, ZNF229, ZNF230, ZNF276, ZNF345, ZNF362, ZNF384, ZNF385A, ZNF407, ZNF433, ZNF474, ZNF503, ZNF518B, ZNF540, ZNF557, ZNF563, ZNF569, ZNF575, ZNF577, ZNF580, ZNF582, ZNF583, ZNF587, ZNF589, ZNF594, ZNF596, ZNF606, ZNF616, ZNF644, ZNF671, ZNF69, ZNF692, ZNF707, ZNF750, ZNF837, ZNF843, ZNF853, ZNF879, ZSCAN2

Column: pone.0042377.s001.xls-103T_vs_103N_up-Unnamed_22
Caption: average of 3837 long lncRNAs (range from 2262–5532) that were significantly differentially expressed (≥2-fold) (**Table S1**)  Differentially Expressed LncRNAs.(XLS)  Click here for additional data file
Genes (613): A2M, AAGAB, ABL2, ACAA2, ACSBG2, ADA2, ADAM32, ADAMTS2, ADAMTS6, ADAMTSL1, ADIPOR2, ADK, ADRM1, AGAP1, AGAP2, AGO4, AGPS, AK1, AKT3, ALG13, AMY2B, ANK1, ANKDD1A, ANKRD34A, ANKRD35, ANKRD55, ANTXR2, ANXA2, AP3S1, APCDD1L, APLNR, APOA1, APPBP2, ARF1, ARHGAP18, ARL17A, ARMC2, ARNT2, AS3MT, ASAP1, ASH1L, ASMTL, ATAD1, ATF7IP, ATG10, ATG12, ATP10D, ATP5MF-PTCD1, ATP6V0A2, ATP7B, ATRN, ATXN1, ATXN7L1, AVL9, AXDND1, BCAS3, BGN, BMP8A, BNC2, BRCA1, BTBD19, BTBD2, BTBD9, C11orf96, C1GALT1, C1RL, C1orf52, C2orf81, CA5B, CACUL1, CADPS, CAMTA1, CANX, CARD8, CARNMT1, CASP12, CASP8, CBX5, CCAR1, CCDC50, CCDC60, CCN4, CCNB2, CCNT2, CCR6, CD160, CDC27, CDC42EP3, CDC50B, CDC73, CDH12, CDRT4, CEMIP, CEP295, CEP43, CERT1, CFAP61, CFLAR, CHD6, CHD8, CHIC1, CIRBP, CLEC4A, CMTM6, CNST, COL18A1, COMMD6, COXFA4L2, CPEB3, CPSF4, CRADD, CRB2, CRELD1, CSF2RA, CTBP1, CTNNA2, CTSO, CXADR, CYP21A2, DAAM2, DCAF4, DDX3X, DDX5, DEMA1, DENND1B, DENND3, DESI2, DEXI, DGCR2, DHFR, DIAPH1, DIPK1B, DLGAP1, DMD, DNM3, DOLK, DPM2, DPYD, DTD1, DTWD2, DTX2, DUSP4, DUSP7, DYRK2, ECHDC1, ECSIT, EDA, EEF1G, EEIG1, EHMT1, EIF4A1, ELAPOR2, ELMO1, ENG, ENOPH1, EPB41, EPB41L4A, EPS15, ERGIC3, ERV3-1, ESRP2, EXOC4, EXOC6B, EYA2, FAM110A, FAM151B, FAM156A, FAM156B, FAM20B, FAM222B, FAT3, FBLN2, FBXW4, FEM1C, FGF14, FGFR1OP2, FKBP5, FLRT2, FRAS1, FRK, FRMPD4, FTO, GABPB1, GABPB2, GALNT10, GALNT15, GBA3, GCM2, GDF11, GGA3, GGNBP2, GIGYF2, GLG1, GNAI3, GNPTG, GOLGA6L10, GON4L, GPBP1L1, GPHRA, GPHRB, GRAMD1C, GRAPL, GRIN2B, GTF3C3, GUCY1A1, GYS1, H2AJ, HAND2, HAUS7, HDAC4, HELZ, HIF1A, HIKESHI, HINT1, HJV, HLA-F, HMGB1, HNRNPA1, HNRNPDL, HNRNPU, HORMAD2, HOXA1, HOXA11, HOXB2, HOXD10, HOXD8, HOXD9, HP1BP3, HSF2BP, HSPA4L, HYCC2, IBA57, IFI44, IFI44L, IFT172, IFT46, IL15RA, IL17D, IL17RA, IL17RC, INO80D, INPP5B, IRAK3, IRF2BP2, ITCH, ITGA10, ITPRIPL2, ITSN2, JAM3, JMJD4, JPH3, KALRN, KCNG3, KCNMB3, KCNQ3, KCNV2, KDM1A, KDM5C, KIAA0825, KIAA1217, KIAA1671, KIAA1958, KIF11, KIF13A, KIZ, KLF17, KLF6, KLHL23, KLHL6, KMT2C, KMT2E, L3MBTL4, LAGE3, LAMA3, LAMA5, LATS2, LCORL, LDB2, LDLRAD3, LHPP, LIMS1, LIMS3, LIX1L, LONP2, LPP, LRCH2, LRCH3, LRRC37A2, LSG1, LST1, LYST, MAGI1, MAP4K3, MAP7, MAPKAPK5, MAPRE2, MAPT, MAT2A, MBNL2, MCF2L, MCMDC2, MDM2, MED30, MERTK, MESD, MET, MFAP3, MIA3, MICAL2, MIGA1, MINK1, MLLT10, MMP24, MR1, MRPS7, MSH6, MSRB3, MTFP1, MTSS1, MTX1, MVD, MYADM, MZT2A, N4BP2L2, NAALADL2, NBPF10, NBPF11, NCR3, NEGR1, NENF, NFATC3, NFIB, NHLRC2, NIM1K, NLK, NME7, NR2F2, NR3C1, NR6A1, NRDC, NTM, NTN4, NUDT17, NUP153, NUP210L, NUTM2G, ODC1, OIT3, ORMDL2, OSBPL9, PAFAH1B2, PAM, PAN3, PAPSS1, PARD3, PARG, PAXIP1, PCBP1, PCDH11X, PCDH11Y, PCSK5, PCYT1B, PDE1C, PDE4DIP, PDE8B, PDIA3, PDIA5, PDZD2, PDZK1, PEAK1, PEX11B, PHC3, PHF14, PHOSPHO2-KLHL23, PHRF1, PIAS3, PIGK, PIK3CD, PIKFYVE, PIN4, PIP5KL1, PITPNB, PITPNM2, PJA2, PLPP1, PLXNA2, PLXNC1, PODXL, POLR1E, POLR3C, POLR3GL, POMZP3, PPOX, PPP2R2A, PRDM11, PRKCH, PRLR, PRRC2B, PRRC2C, PRSS38, PSIP1, PSMB7, PSMB8, PSMD14, PSPC1, PTPN14, PTPRG, PTPRM, PTPRN, PTPRN2, QKI, RAB10, RAB11A, RAB11B, RAB7A, RABGAP1, RABL2A, RABL2B, RAC1, RAD51B, RALGPS2, RAMP2, RBBP9, RBM34, RBM39, RBM8A, RCC1, RCHY1, RCOR1, RDX, RERE, REV3L, RGS20, RHD, RMND5A, RNASEH1, RNASEL, RNF103, RNF103-CHMP3, RNF115, RNF13, RNFT2, RO60, ROR1, RPGRIP1L, RREB1, RSU1, RUNX1, RUNX1T1, RUVBL2, S1PR1, SAMD4A, SARNP, SAXO1, SCCPDH, SCML2, SCOC, SCUBE3, SDCCAG8, SEC14L1, SEC14L2, SEMA4D, SERF1A, SERF1B, SERINC5, SET, SETD7, SFMBT2, SFRP1, SHMT2, SHROOM4, SIDT1, SIGLEC10, SIK3, SLC15A3, SLC22A13, SLC22A5, SLC25A34, SLC26A4, SLC29A3, SLC2A14, SLC38A2, SLC44A3, SLC7A4, SMARCA5, SMARCE1, SMCO4, SMN1, SMN2, SNAI3, SNAP47, SND1, SNX8, SOD2, SOX8, SPECC1L, SPEN, SPIDR, SPIN1, SPPL2C, SPPL3, SPTBN1, SRGAP1, SRP9, SRPK2, ST6GALNAC4, ST6GALNAC6, STAG2, STAU1, STK3, STX3, SUMO1, SVIL, SYTL4, TAF9B, TAP1, TBC1D22A, TCF12, TFCP2, TFIP11, TGFBR2, THADA, THAP6, THUMPD2, TICAM2, TIMM10, TLDC2, TLK2, TM6SF1, TMC1, TMED7, TMED7-TICAM2, TMEM131, TMEM132A, TMEM233, TMEM244, TMEM245, TMEM44, TMEM64, TMEM82, TMX2, TNPO1, TNPO3, TNRC6B, TNXB, TOMM6, TOP1, TOR1AIP1, TOR1AIP2, TPRG1, TPST2, TRAF3IP2, TRAPPC6B, TRIM2, TRNAU1AP, TSBP1, TSHZ2, TSHZ3, TTC28, TTC39C, TUT1, TVP23C-CDRT4, TXNIP, TXNRD2, UACA, UBAP1, UBE2B, UBE2H, UBE2L3, UCHL5, UFSP2, UNC5C, UNKL, USP21, USP32, USPL1, VASH1, VPS35L, VWA8, WDFY2, WDR47, WHR1, WNT3A, WNT9A, WWC2, WWC3, WWOX, ZBTB16, ZBTB37, ZDHHC20, ZEB2, ZFAND1, ZFHX3, ZFPM2, ZFTA, ZMAT1, ZMYM2, ZMYM3, ZNF106, ZNF117, ZNF280D, ZNF383, ZNF496, ZNF532, ZNF544, ZNF668, ZNF674, ZNF678, ZNF8, ZNF81, ZNFX1, ZSCAN30, ZSWIM6

Column: pone.0042377.s001.xls-103T_vs_103N_down-Unnamed_22
Genes (778): A1CF, AAK1, ABCA1, ABCB5, ABCC5, ABCD1, ABI2, ABO, ACSM5, ACTG1, ADAMTS15, ADAMTS9, ADARB2, ADCY10, ADGRD2, ADGRL3, ADGRV1, ADORA1, ADORA2A, AFF1, AFG1L, AFG2A, AGAP9, AGBL4, AHI1, AIFM1, AIG1, AK4, AK9, AKAP11, AKR1C1, AKT2, ALDH1A3, ALG1L2, ALG2, ALG3, AMMECR1L, ANKHD1, ANKHD1-EIF4EBP3, ANKRD13D, ANXA8, ANXA8L1, AP3B2, API5, ARHGAP11A, ARHGAP11B, ARHGEF26, ARHGEF7, ARID1A, ARIH2, ARMCX5-GPRASP2, ASB1, ASB6, ASH1L, ASIC3, ASTN2, ATAD2B, ATF4, ATG13, ATL2, ATP1A1, ATP1B3, ATP6AP1, ATP6V0E2, ATR, B4GALT6, BAALC, BABAM2, BANK1, BCAR3, BCOR, BDNF, BICRA, BIRC6, BLTP2, BOLA3, BORCS8, BORCS8-MEF2B, BPHL, BRINP3, C10orf71, C1orf116, C1orf174, C5orf34, C6orf52, C9orf40, CACNA1G, CACNA2D4, CADM2, CAGE1, CALCOCO1, CAMTA1, CAMTA2, CAPN7, CARNMT1, CASK, CASP10, CASTOR2, CASZ1, CC2D2B, CCDC106, CCDC107, CCDC154, CCDC167, CCL14, CCL15, CCNB3, CCNJ, CCT5, CD2BP2, CD38, CD79A, CDC14B, CDC42BPA, CDC42EP3, CDC50A, CDH4, CDPF1, CDYL, CEBPZ, CEL, CELF1, CEP170, CERKL, CFAP100, CFAP44, CFAP47, CHFR, CHST13, CIB2, CLCA4, CLSPN, CLYBL, CNN2, CNOT4, CNTROB, COL9A3, COMT, COPG2, COPS8, CPEB1, CPLX2, CPT2, CPVL, CRAT, CREBZF, CRNN, CTDSP2, CTIF, CTNNB1, CXCL9, CYB561A3, CYB5D1, CYP1B1, CYP4V2, CYREN, CYTH2, DAW1, DCAF11, DCAF6, DCAF8, DCST1, DENND1A, DGAT2, DGKH, DHDDS, DHFR, DHRS13, DHRS4, DHX35, DLEU7, DLG1, DLGAP4, DMAC2, DMD, DNAH8, DNAJC27, DOP1B, DPP4, DRC4, DSTN, DUSP6, DYNLL1, EBF1, ECE2, EFCAB13, EGR2, EHBP1, EIF1AX, EIF4A2, EIF4E2, ELAVL2, ELL, ELOA, ENOX1, ENTHD1, ENTPD1, EPDR1, EPHB1, ERBIN, ERC2, ERG, ERI3, ERVV-1, ESAM, EXOC3L4, EZH2, F10, FAAP100, FABP6, FAM114A1, FAM149B1, FAM151B, FAM169A, FAM20A, FAM25C, FAM25G, FAM53B, FANK1, FBLN1, FBXL22, FBXO31, FBXW2, FEM1A, FERD3L, FETUB, FEZ1, FGD5, FHIP1A, FIBCD1, FKBP1A, FKBP8, FLOT2, FMNL1, FNDC3A, FRMD3, FSTL4, FSTL5, FUCA2, FUT1, FXYD2, FXYD6-FXYD2, GABRA3, GALNT9, GAS6, GBP5, GCLC, GCN1, GCSH, GDF15, GJA9, GLB1, GLB1L, GLI3, GLIS3, GLYCTK, GNAS, GPATCH2, GPC5, GPC6, GPR132, GPRIN2, GRID1, GRIP1, GSTM3, GTSE1, H2AZ2, H2BC18, HAPLN4, HAPSTR1, HARBI1, HDAC7, HDAC9, HDHD5, HIC1, HIPK1, HIRA, HLA-F, HLCS, HMG20B, HOXA1, HOXA11, HOXA7, HOXB13, HOXB3, HOXB5, HOXB6, HOXC4, HOXC6, HOXD10, HOXD13, HRG, HSD17B14, HSFX1, HSFX2, HSPA5, HTR2A, IDH1, IDI2, IGF2BP3, IGLL5, IGSF1, IGSF11, IL1R2, INO80D, INPP4B, IQCN, IQGAP2, IQSEC3, IRF2BPL, ISM1, ISYNA1, ITIH3, ITPR1, JAKMIP2, JAKMIP3, JMJD1C, JUND, KANK1, KAZN, KCNAB1, KCNIP2, KCNJ14, KCNMA1, KCNN2, KCNS3, KDELR2, KDM4A, KDR, KIAA0825, KIAA1671, KIAA1755, KIF13B, KIF20B, KIF9, KLHDC9, KMT2A, KMT2C, KTI12, KTN1, KXD1, LAIR1, LBX2, LCMT1, LDLRAD4, LHFPL3, LHX4, LIG3, LIN7C, LITAF, LMLN, LNPEP, LOC100533997, LPP, LRP8, LRRC25, LRRC52, LRRC8B, LRRC8C, LRTM3, LSM4, LSS, LTV1, LYG1, MACC1, MAGEA10, MAGI3, MAL, MAN2C1, MAP6, MAPKAP1, MATN1, MAZ, MBOAT1, MCC, MCF2L, MCHR2, MDM2, MEF2B, MET, MGA, MIEN1, MINDY4, MLLT3, MMP25, MMS22L, MOGAT1, MORF4L2, MPC2, MRPL48, MRPS9, MRTFA, MSC, MSH3, MTHFD2, MTMR7, MUC12, MYCBP, MYCBP2, MYCL, MYL9, MYLK, MYO1E, MYOT, NAT8, NAV1, NAV2, NCBP1, NCBP2, NCK2, NCR1, NCR2, NDEL1, NEBL, NECAP1, NEK11, NEK7, NES, NFASC, NGF, NGLY1, NIPA2, NMRK1, NODAL, NOL10, NOP14, NR2C2, NR6A1, NREP, NRG3, NRIP1, NRP1, NUDT16, NUMA1, NUP58, NUP98, NUTM2G, NVL, NXF2, NXF2B, OCLN, OIP5, OLA1, OPCML, OPHN1, OR13H1, OR52B6, ORAI2, OSTF1, PAK1IP1, PAPPA, PARD6G, PARL, PARM1, PATJ, PAX2, PCBD2, PCDH17, PCDH7, PCGF1, PCMT1, PDE4C, PDE6B, PDGFC, PDHB, PDIK1L, PDK2, PDLIM2, PDP2, PEA15, PEBP4, PEDS1, PEDS1-UBE2V1, PEX11B, PGAM1, PGAP2, PGPEP1, PHB2, PHC1, PHC2, PHF1, PHYHIPL, PIEZO1, PKD2L2, PKHD1, PLAGL1, PLCE1, PLD5, PLEK, PLEKHA4, PLP1, PLS3, PLXNA4, PLXNB3, POLA1, POLR1B, POMT1, POP4, POU5F1, PPARA, PPARD, PPP1R15B, PPP1R16A, PPP1R3C, PPP1R3F, PPP1R9A, PPP2R2B, PPP2R2D, PPP2R5A, PPP2R5E, PPP3CB, PPP5C, PPP6R2, PRAC1, PRAP1, PRDM2, PREX1, PRKAB2, PRKCQ, PRKX, PRPF31, PRPF39, PRR14, PRRC2B, PRRC2C, PRRT2, PSD4, PSMD6, PTGER3, PTK7, PTN, PTP4A2, PTPRG, PTPRM, PTPRN2, PTPRR, PUDP, PUM2, PVRIG, QSOX1, RAB11FIP2, RAB17, RAB5A, RABL3, RAD51, RAD51B, RAE1, RAI2, RALGAPA1, RALGPS2, RAP1GDS1, RAPGEF3, RARRES1, RARS2, RASA4, RBKS, RBM15B, RBM33, RBM8A, RCBTB2, RCL1, RDX, REV3L, RFX3, RFX5, RFXANK, RGL4, RGPD1, RGPD2, RHBDL2, RHPN1, RIPPLY2, RNF186, RNF207, RNFT1, RNLS, ROS1, RPP25, RPS7, RRAGC, RREB1, RRN3, RSBN1L, RTN4IP1, RUNDC3A, SAP30L, SAPCD1, SARM1, SATB2, SBF1, SBF2, SCAMP5, SCCPDH, SCIN, SDAD1, SDCBP2, SDK2, SEC14L1, SEC61B, SEC62, SEMA6A, SEMA6D, SERPINB9, SESN1, SETD2, SETMAR, SEZ6L, SF1, SH3BP5, SH3GLB1, SH3GLB2, SH3TC2, SHH, SHROOM1, SIDT2, SIN3A, SIRPG, SIX3, SLC16A1, SLC22A15, SLC22A3, SLC24A2, SLC25A25, SLC26A9, SLC29A2, SLC41A1, SLC4A3, SLC4A9, SLC5A10, SLC7A11, SLC7A13, SLCO4A1, SLIT3, SMARCA5, SMG7, SMIM14, SMPD1, SNAP25, SNAP47, SNCA, SNRPB2, SOCS2, SOD1, SP100, SPATA6, SPNS3, SPTLC1, SREBF2, SRSF1, SRSF11, SRSF12, SSBP4, ST18, ST3GAL3, ST7, STAG1, STAG3, STARD4, STARD7, STAU2, STK16, STON2, STPG3, STX17, SUSD3, SVIL, SYT15, SZT2, TAF15, TAGLN, TAL1, TANC1, TANGO2, TAX1BP1, TBC1D9, TECPR2, TEF, TEX261, TEX264, TFDP1, TGIF2, THAP9, TICAM2, TIMMDC1, TLX3, TMED7-TICAM2, TMEM131, TMEM140, TMEM150A, TMEM161B, TMEM182, TMEM254, TMEM47, TMEM51, TMEM59, TMEM67, TMPRSS3, TNIK, TOGARAM1, TOR1AIP2, TP73, TPM4, TRAP1, TRAPPC1, TRHDE, TRIM3, TRIM34, TRIM36, TRIM39, TRIM6, TRIM6-TRIM34, TRPA1, TSC1, TSC22D2, TSHZ2, TSSK1B, TUBA4A, TWF2, TXNDC12, UBE2L3, UBE2Q1, UBFD1, UBR3, UBXN2B, UGDH, UGGT1, UNC13D, UNK, UPB1, URGCP, USP12, USP19, USP3, USP54, VDR, VPS13A, VWA5B2, WAC, WASHC1, WBP2NL, WDFY2, WDFY4, WDR11, WFIKKN2, WNK3, WWC3, WWOX, XIRP2, XKR6, XPC, YJU2, YME1L1, ZBTB10, ZBTB17, ZBTB46, ZCCHC7, ZDHHC4, ZEB2, ZFHX2, ZFP91, ZFR2, ZMYM4, ZNF133, ZNF282, ZNF286A, ZNF287, ZNF335, ZNF503, ZNF518A, ZNF518B, ZNF529, ZNF608, ZNF667, ZNF710, ZNF775, ZNF837, ZSWIM8, ZWINT

Column: pone.0042377.s001.xls-104T_vs_104N_up-Unnamed_22
Genes (471): AADAC, AADACL2, AAK1, ABCD4, ACAA2, ACOT13, ACSBG2, ADAMTS2, ADCY5, ADCY9, ADGRE3, ADORA2A, ADRA1B, AGAP1, AGO4, AK1, AK9, AKAP19, AKT3, ALG13, ALKBH3, ANKH, ANKRD34A, ANKRD35, ANKRD44, ANXA2, APC2, APOA1, APPBP2, AQR, ARF1, ARL17A, ARMC5, ARMC9, ASAP1, ASH1L, ATAD1, ATF7IP, ATP10D, ATP1A1, ATP6AP1, ATP6V0A2, ATP6V1G3, ATP7B, ATXN1, AXDND1, BCAS3, BCR, BEAN1, BID, BIRC5, BNC2, BNIP3L, BRD3, C1RL, C1orf174, C2orf81, C8orf44-SGK3, CA5B, CACUL1, CALCB, CAMTA1, CANX, CAP2, CARD8, CASP12, CASTOR2, CASZ1, CAT, CCDC50, CCDC74B, CCL4L1, CCL4L2, CCNT2, CCR6, CD160, CD6, CDC27, CDC73, CDH12, CEBPZ, CEMIP, CENPF, CEP295, CEP43, CFAP126, CFAP206, CFLAR, CHIC1, CHORDC1, CISD1, CLEC4A, CNNM3, CNST, COL18A1, CRIM1, CTDNEP1, CUL1, CYP21A2, CYREN, DENND1B, DENND3, DESI1, DESI2, DEXI, DHX35, DIP2C, DOP1A, DPM2, DPYD, DTX2, DUSP4, DYNLL1, DYRK2, EEF1G, EEIG1, EGFLAM, EIF4A1, ELK4, ELOB, EMX2, ENG, ENTPD1, EPB41, EPB41L4A, EPS15, ERCC6L2, ERGIC3, ERV3-1, ESRP2, ETS2, EXPH5, EYA2, F11R, FAM135A, FAM151B, FANCC, FAR2, FBRS, FEM1C, FKBP5, FTCD, FTO, FUBP3, GABARAP, GALNT10, GALNT18, GAPDHS, GARIN4, GJD3, GLS, GMEB2, GNAI3, GNPTG, GOLGA6L10, GOLPH3, GON4L, GPBP1L1, GPHRA, GPHRB, GRAPL, GRIN2B, GUCY1A1, GYS1, H2AJ, HACD2, HDAC4, HDLBP, HELZ, HHIP, HIF1A, HIKESHI, HJV, HLA-B, HNRNPU, HOXB3, HOXD9, HP1BP3, HSF2BP, HYCC2, IBA57, IL17RA, INO80D, INPP5B, INPP5F, INTS6, IPO13, IREB2, IRF2BP2, IRF6, ISY1, ISY1-RAB43, ITGA10, ITPRIPL2, ITSN2, JAKMIP3, JMJD4, KANK1, KANSL1L, KCNMB3, KCNQ1, KCNQ3, KCNV2, KDM2A, KDM2B, KIAA0825, KIAA1217, KIAA1671, KIF11, KIF23, KLF17, KLHL23, KMT2C, L3MBTL4, LAGE3, LAMA5, LATS2, LBX2, LCAT, LDB2, LIMS1, LIMS3, LIX1L, LPIN2, LRCH3, LRRC27, LRRC37A2, LST1, MAGOH, MAN1B1, MAP7, MAPRE2, MAT2A, MCRIP2, MDM2, MED19, MESD, MET, MFAP3, MGAT1, MIGA1, MPND, MR1, MRPS22, MRPS27, MTFP1, MTX1, MVD, MYLK, MZT2A, NBPF10, NBPF11, NBPF15, NCR3, NDUFB2, NEK7, NFATC3, NHLRC2, NMT2, NNT, NOP56, NUDT17, NUP153, NUP62CL, ODC1, OGFR, OSGEPL1, PAFAH1B2, PAN3, PAQR5, PARP8, PCBP1, PCGF1, PCGF3, PCYT1B, PDE4DIP, PDE8B, PDIA3, PDIA5, PDZK1, PEAK1, PEX11B, PGM3, PHOSPHO2-KLHL23, PHRF1, PIAS3, PIGK, PIK3CD, PIKFYVE, PIP5KL1, PITPNB, PJA2, PKD1L3, PLXNA2, PLXNC1, POLR3C, POLR3GL, POTEF, POU2F1, PPOX, PRKAG2, PRKCE, PROSER2, PRRC2C, PRSS38, PSMB7, PSMB8, PSMD14, PSMD7, PSMG4, PTCD2, PTP4A1, PTPN14, PTPRC, PTPRM, PTPRN, PTPRN2, PVRIG, QKI, RAB10, RAB11FIP2, RAB3GAP2, RABL2B, RAD51B, RALGPS2, RBBP9, RBM34, RBM39, RBM8A, RBPMS, RCC1, RGS20, RNASEH1, RNASEH2B, RNF115, RNF135, RNF207, RNF32, RO60, RPGRIP1L, RPP38, RREB1, RSBN1L, RSU1, RUNX1, RUVBL2, SAMD4A, SATB2, SCML2, SCUBE3, SDCCAG8, SEC14L1, SEC14L2, SENP7, SERHL2, SETDB1, SF1, SFMBT2, SGK3, SH3BP5L, SHOC2, SIAH1, SIDT1, SIGLEC10, SIK3, SLC15A3, SLC1A5, SLC22A23, SLC22A5, SLC39A10, SLC4A5, SLC9A3, SLF2, SNAP47, SND1, SOD1, SPCS3, SPTBN1, SRGAP1, SRPK2, ST3GAL1, ST6GALNAC4, ST6GALNAC6, STAG3, STX3, SUCNR1, SV2C, SVIL, TAF1A, TAP1, TBC1D22A, TBL1XR1, TFCP2, TFDP2, THADA, TIA1, TICAM2, TIPARP, TLDC2, TMED7, TMED7-TICAM2, TMEM132A, TMEM140, TMEM147, TMEM41B, TMEM64, TMX2, TNFRSF14, TNPO1, TNXB, TOP1, TOP3A, TOR1AIP2, TRAF3IP3, TRIM2, TRIM34, TRIM5, TRIM6-TRIM34, TSLIG2, TSLIG3A, TSTD1, TTC21B, TTC28, TTC39C, TTN, TUT1, TXNIP, UBE2B, UBE3A, UCHL5, UFC1, UHMK1, UNC5C, UNKL, USP21, USP27X, USP34, VAPB, VIPR2, VPS35L, WAC, WDFY4, WDR90, WHR1, WNT3A, WNT9A, WWC2, WWC3, WWOX, XKR4, XRRA1, YIPF6, ZDHHC20, ZDHHC9, ZEB2, ZFHX3, ZMYM3, ZNF117, ZNF143, ZNF25, ZNF264, ZNF383, ZNF496, ZNF506, ZNF532, ZNF544, ZNF668, ZNF678, ZNF8, ZSCAN2, ZYX
